Paper: PMC6375729 (part 1 of 3)
Source: Rummagene, which extracts columns of genes from supplementary tables. Genes are given as human symbols even where the study used another organism, and not in the table's order.

Column: mmc2.xlsx-S1A-Unnamed_0
Caption: See also Figure S1 and **Tables S1**  Table S1. Clones and Reagents Information, Related to Figures 1, 2, 3, 4, 5, 6, and 7
Genes (5): BRD2, BRD3, BRD4, BRD9, BRDT

Column: mmc2.xlsx-S1B-Unnamed_0
Caption: See also Figure S1 and **Tables S1**  Table S1. Clones and Reagents Information, Related to Figures 1, 2, 3, 4, 5, 6, and 7
Genes (8): BRD2, BRD3, BRD4, BRD9, BRDT, PARP1, POLR1E, TCOF1

Column: mmc2.xlsx-S1B-Unnamed_14
Caption: See also Figure S1 and **Tables S1**  Table S1. Clones and Reagents Information, Related to Figures 1, 2, 3, 4, 5, 6, and 7
Genes (7): BRD3, BRD4, BRD9, BRDT, PARP1, POLR1E, TCOF1

Column: mmc2.xlsx-S1E-Unnamed_1
Caption: See also Figure S1 and **Tables S1**  Table S1. Clones and Reagents Information, Related to Figures 1, 2, 3, 4, 5, 6, and 7
Genes (8): ATRX, BAZ1B, E2F1, GATA1, POLR2A, SIRT7, SRPK1, TOP2A

Column: mmc4.xlsx-S3D-Unnamed_2
Caption: TP, though we also detected several instances of binding via longer linkers (e.g., Kac-X3-4-Kac; **Tables S3**)  Table S3. Peptide SPOT Arrays Profiling Kac Epitopes, Related to Figures 3 and 5, Amino-Acid Positional Enrichment around Kac Epitopes, Related to Figures S3 and S4, and Quantifications for BET ET Interactions, Related to Figures 5, S5, and S6
Genes (1124): A1BG, AADAT, AATF, ABCB4, ABCB5, ABCC3, ABCC4, ABCC5, ABCD2, ABCE1, ABCF1, ABCF2, ABHD6, ACBD3, ACLY, ACMSD, ACOXL, ACSL3, ACSL4, ACSM1, ACTN2, ADCK2, ADGB, ADGRB1, ADGRE3, ADGRV1, ADNP, ADPRH, ADTRP, AFF1, AGAP2, AHCTF1, AKAP5, AKAP6, ALDH18A1, ALDH2, ALG13, ALK, ALMS1, ALPK2, ALPK3, AMPH, ANK2, ANO3, ANO8, ANXA13, AP2S1, AP3D1, AP4E1, APBA2, APC, APOB, APOC3, AQR, ARAF, AREG, ARFGEF1, ARFGEF2, ARPC4, ARSD, ARSF, ARSH, ARSL, ASB18, ASCL5, ASPH, ASPM, ASZ1, ATAD5, ATE1, ATF4, ATF7IP, ATF7IP2, ATG2A, ATL2, ATP7B, ATR, ATRX, BAG5, BAZ1B, BAZ2B, BBS1, BBX, BCAP29, BCOR, BCR, BDP1, BEND6, BEST1, BIN1, BIN2, BLM, BMP7, BMS1, BOC, BOP1, BPTF, BRCA1, BRCA2, BRD1, BRD3, BRD7, BRDT, BRPF1, BRWD3, BTAF1, BTBD3, C18orf54, C1orf116, CABLES1, CAGE1, CALB2, CALCR, CALD1, CALU, CAMKV, CAPS2, CASZ1, CBX2, CCDC6, CCDC7, CCKAR, CCL21, CCN6, CCNB2, CCNL2, CCP110, CCR4, CCSAP, CCZ1, CCZ1B, CD101, CD22, CD3G, CDC42, CDC5L, CDC7, CDCA2, CDHR2, CDK13, CDK19, CDK8, CDKL2, CDR2, CEBPZ, CEL, CENPB, CENPE, CENPS, CEP55, CEP78, CEP89, CEP95, CFLAR, CHD1, CHD3, CHD4, CHD5, CHD6, CHD7, CHD8, CHD9, CIC, CILP, CIP2A, CIPC, CIZ1, CKAP2, CKAP4, CKAP5, CKLF, CLIP2, CLPB, CMYA5, CNGA1, CNGA2, CNGA3, CNGA4, CNGB1, CNIH4, CNOT1, CNOT3, CNTD1, CNTLN, CNTRL, COA7, COL4A3, COMP, COPB1, COPG2, COPS7A, COQ5, CORO6, CPEB1, CPED1, CPSF4, CPT1B, CPXM1, CPXM2, CR2, CRHR1, CRHR2, CRY2, CSTF3, CTCF, CTCFL, CTR9, CUL1, CUL2, CXCL9, CYB5A, CYCS, CYLC1, CYREN, CYTL1, DAAM1, DAB1, DACT1, DAW1, DBP, DCAF1, DCANP1, DCDC1, DCTN1, DDHD1, DDOST, DDX10, DDX23, DDX24, DDX27, DDX3Y, DDX42, DDX51, DDX60, DECR1, DEK, DGKD, DGKH, DKC1, DLG1, DLG5, DMAP1, DMD, DMRT1, DMRT2, DMRT3, DMTF1, DNAH9, DNPEP, DOCK1, DOCK4, DOCK5, DOCK9, DOP1A, DOT1L, DPPA4, DPYD, DRAM2, DRD1, DRD5, DRG1, DSC1, DSC2, DSCAM, DSEL, DTD1, DTX3L, DTX4, DYDC2, DYNC2I1, DYRK3, DYRK4, DYSF, E2F1, E2F2, E2F3, EAF2, EBLN2, EBNA1BP2, ECE1, ECE2, ECT2, EDDM3B, EDEM1, EDNRB, EDRF1, EEA1, EFHC1, EGR4, EHBP1, EHMT1, EIF2A, EIF3D, EIF3L, ELF1, ELF4, ELN, ELOA, ELOA2, ELP2, ENDOU, ENPP2, EOGT, EPB41, EPG5, EPHX4, EPS8, ERCC5, ERCC6, ERG, ERI1, ERMAP, ERP27, ESF1, ESPL1, EWSR1, EXOC4, EYS, FABP5, FABP7, FAM9A, FAT1, FAT4, FBF1, FBXL7, FBXO15, FBXO39, FBXO8, FBXW7, FCRL1, FCRL3, FEV, FGD1, FGD5, FGD6, FGF8, FGFR2, FHDC1, FHL1, FICD, FIS1, FKBP4, FKBP5, FKBP6, FKTN, FMO4, FNDC1, FOCAD, FOXB1, FOXJ3, FOXN3, FOXO4, FPGT, FREM2, FRG1, FSD1, FSD1L, FSIP1, FSIP2, FUS, FYB1, FYCO1, FYRD1, G6PD, GABPA, GALM, GAS7, GATA1, GCFC2, GCSH, GDF11, GFOD1, GIGYF2, GIT1, GIT2, GLCE, GLRX3, GLYR1, GMPPA, GNAI3, GNL1, GNPAT, GNS, GP1BA, GPC3, GPR22, GPR26, GRHL1, GRHL2, GRHL3, GRIK2, GRIP1, GRIP2, GRK7, GSAP, GSPT2, GSTA1, GSTA2, GSTA5, GUF1, H1-10, H1-8, H2AC25, H2BC12L, H2BW2, HAUS4, HBP1, HCFC1, HCRTR1, HDAC1, HERC1, HERC2, HES6, HGF, HIPK4, HLF, HM13, HMCN1, HMGA1, HMGA2, HMGB1, HMGB2, HMGB3, HMMR, HNRNPK, HNRNPM, HPSE, HRH1, HSDL2, HSPB8, HUWE1, HYDIN, IBTK, IDH3A, IFI44, IFIH1, IFIT5, IFRD1, IFRD2, IGF1R, IGF2R, IGFBP2, IGSF5, IKBIP, IKZF2, IL16, IL1A, IL2RB, IL36B, IL4R, IL7, ILDR2, ILF3, ILK, ING2, INSM1, INSR, INSRR, INTS13, INTS7, INTS8, INTS9, INVS, IP6K2, IPO13, IPO9, IQCH, IREB2, IST1, ITIH6, ITPKB, ITPR1, ITSN2, JADE2, JAM2, JMY, JPH2, KALRN, KAT6A, KAT6B, KCNC1, KCNC2, KCNC3, KCNH3, KCNJ6, KCNQ3, KCNT1, KDELR3, KDM2A, KDM2B, KDM3B, KDM4B, KIAA1217, KIF14, KIF15, KIF1B, KIF24, KIF2B, KIF5A, KIN, KLHL27, KMT2A, KMT2E, KNOP1, KNTC1, KRT7, KTI12, KTN1, L1CAM, LAMA4, LAMC1, LARP1, LATS1, LATS2, LCN10, LCP2, LDHAL6B, LETM1, LGMN, LIMK2, LIN54, LIN7A, LLPH, LMNB2, LPAR4, LPAR6, LRCH4, MACC1, MACF1, MAFG, MAGI2, MAGI3, MANBA, MAP1B, MAP2, MAP4, MAP9, MAPKAP1, MARCO, MARF1, MASP1, MASTL, MATR3, MAU2, MBD4, MCCC1, MCPH1, MCTP2, MDC1, MDGA1, MDN1, MEAF6, MECP2, MED12, MED22, MED27, MED4, MED8, MEGF9, MEIOSIN, MEOX1, MERTK, MFAP1, MGST3, MLH3, MLXIP, MMP14, MMP2, MMP9, MN1, MNDA, MNX1, MOB4, MOCS3, MORC2, MPDZ, MRM2, MROH7, MRS2, MRTFB, MRTO4, MSGN1, MSH6, MSL1, MSL2, MTA2, MTCL1, MTCL2, MTF2, MTMR8, MTOR, MUC19, MVP, MYC, MYCL, MYCN, MYEF2, MYH1, MYH13, MYH2, MYH3, MYH4, MYH6, MYH7, MYH8, MYLK2, MYLK3, MYO1A, MYO1B, MYO1C, MYO5A, MYO5B, MYO5C, MYO6, MYO9B, MYPN, MYRIP, MYSM1, MYT1, NAA25, NAB1, NAB2, NACA, NACAD, NACC1, NAV1, NAV2, NAV3, NCDN, NCF1, NCKAP1L, NCOA4, NCOA6, NDNF, NDST4, NEK11, NEK9, NELL1, NEMF, NF1, NFAT5, NFKB1, NFRKB, NFYB, NGLY1, NGRN, NHP2, NKRF, NKTR, NLE1, NLGN3, NLRC4, NLRP1, NLRP8, NOB1, NOL4L, NOLC1, NOP14, NOP2, NOP58, NOVA1, NOVA2, NOX5, NPAP1, NPM1, NR2E1, NRBF2, NRCAM, NRDE2, NRG2, NSD1, NSUN6, NUMA1, NUMB, NUP58, NVL, NXF2, NXPE2, OBSCN, ODAD2, ODAD4, OR2M4, OR5T3, OSBP, OSCP1, OTC, OTOF, OTOL1, OTUD4, P2RX6, PADI4, PAK2, PAK6, PALD1, PALLD, PAN2, PAN3, PANX1, PANX3, PARD3, PARD3B, PARP1, PARP12, PARVG, PBRM1, PCF11, PCLO, PCM1, PCNT, PCSK1, PDCD11, PDCD4, PDE1C, PDE3B, PDE4D, PDE6A, PDE6B, PDE6C, PDIA4, PDPK1, PDS5A, PDS5B, PDZD2, PEAK1, PELI1, PELI2, PEPD, PER3, PGBD2, PGBD4, PGK2, PGM3, PHF10, PHF2, PHF3, PHF7, PHF8, PHGDH, PHIP, PHTF1, PIGG, PKHD1, PLCB1, PLCE1, PLCG2, PLCH2, PLCL1, PLEC, PLK2, PMM2, PMS2, PNO1, PNRC1, POLI, POLR2A, POLR3E, POLR3F, POSTN, PPIC, PPID, PPIE, PPIL4, PPP6R2, PQBP1, PRC1, PRDM2, PREX2, PRG4, PRKX, PROS1, PRPF3, PRR12, PRR22, PRTG, PSD3, PSMD4, PSME1, PTGIS, PTH2R, PTPRB, PTPRQ, PUS7, PYM1, QSER1, RAB28, RABL6, RAD50, RAD52, RAD54L2, RAI14, RAP1B, RASGRP3, RBBP5, RBBP6, RBFA, RBM10, RBM12, RBM19, RBM28, RBM44, RBM7, RBP1, RBP2, RCL1, RCN1, REEP1, REEP2, REEP3, REEP4, REG3A, REG3G, RERE, REST, RFC1, RFX1, RFX5, RGS11, RGS12, RGS2, RGS22, RGSL1, RIF1, RIMS2, RIOK1, RIOX2, RNF10, RNF39, RNF40, ROBO1, ROBO2, ROBO3, ROBO4, ROCK2, ROS1, RPA2, RPAP2, RPAP3, RPF2, RPGRIP1L, RPL14, RRM1, RRP1, RRP15, RRP8, RSBN1, RSF1, RSRP1, RTF1, RTL1, RWDD4, RYR2, RYR3, SAFB2, SAMD9, SART3, SASH1, SBNO1, SCEL, SCFD1, SCGN, SCN1A, SCN3A, SCN9A, SCRIB, SCYL3, SEC63, SECISBP2L, SEMG1, SENP6, SERPINB2, SETD2, SETD3, SETD4, SETX, SF3B1, SFPQ, SFR1, SGPL1, SHF, SHOC2, SHOX, SKA3, SKAP2, SLC10A1, SLC12A7, SLC17A3, SLIT2, SLK, SLTM, SLU7, SMAD2, SMAD3, SMAP1, SMC1A, SMC1B, SMC4, SMG1, SMG5, SMG6, SND1, SNRPD1, SNTB1, SNX25, SNX9, SOCS6, SOX4, SOX8, SP100, SP110, SP2, SPAG1, SPART, SPEF1, SPEF2, SPEN, SPHK1, SPIC, SPICE1, SPMAP2, SPOPL, SPTBN1, SRBD1, SRP68, SRP72, SRPRB, SRRM1, SSR2, ST18, ST3GAL5, STAG3, STK10, STK26, STK31, STOX2, STRAP, STRBP, STRN4, STS, STT3A, STX17, STX1A, STX1B, STX3, STX4, STX8, SUPT20H, SUPT6H, SURF6, SV2B, SV2C, SYCP1, SYCP2, SYN2, SYN3, SYNE2, SYNE3, SYNJ1, SYNJ2, SYT1, SYT3, SYTL2, TAAR1, TAAR2, TAAR5, TAAR6, TAAR8, TAAR9, TAB2, TACC3, TADA1, TAF1, TAF1D, TAF1L, TAF2, TAF3, TAF4B, TAF6, TAF7, TAGAP, TANC1, TANK, TARBP2, TBL3, TCEA3, TCF20, TCHP, TDG, TDRD1, TECTA, TEN1, TENM2, TENM3, TENT4B, TET1, TEX14, TEX26, TEX35, TF, TFDP1, TFDP2, TFDP3, TGFB2, TGIF1, TGIF2, TGM2, THBS4, THOC2, THOC3, TIAM2, TICRR, TIMD4, TIMM44, TLN1, TLN2, TMC5, TMEM67, TMF1, TMIE, TMOD1, TMOD2, TNIP2, TONSL, TOP1, TOP2A, TOP3A, TOX, TOX3, TOX4, TP53BP2, TP73, TPRG1L, TPTE2, TRDN, TRIM2, TRIM21, TRIM9, TRIO, TRIP12, TRMT5, TRPM3, TSC2, TSFM, TSG101, TSHZ3, TTBK1, TTC3, TTC5, TTC6, TTC7B, TTC9, TTF1, TTF2, TTK, TTLL3, TTLL7, TULP4, TXLNB, TXNRD2, UACA, UBA6, UBAP1, UBE4B, UBQLN2, UBR3, UBR4, UBR5, UBTF, UFC1, UFD1, UGT8, UHRF1, UPF1, USPL1, UTP11, VASP, VDAC3, VEZF1, VGLL4, VN1R4, VPS36, VPS4B, VSX2, VWA3B, VWA8, WASF3, WASHC1, WASL, WBP11, WDR3, WDR35, WDR45B, WDR49, WDR64, WDR72, WDR75, WDR76, WDR87, WDR91, WHRN, WIPF3, WNK1, WNK3, WNT2, WNT2B, WNT8B, WNT9B, WRN, WWP1, XIRP1, XIRP2, XRCC6, ZAP70, ZDBF2, ZFHX2, ZFHX3, ZFHX4, ZGPAT, ZGRF1, ZMAT2, ZMAT4, ZMPSTE24, ZMYM4, ZNF12, ZZEF1

Column: mmc4.xlsx-S3F-Unnamed_0
Genes (62): AMPD2, BANF1, BAZ1B, BLOC1S2, BRD9, CAP2, CBX3, CDC27, CNOT10, CROCC, DEK, DHX40, DMAP1, DNAJC9, DNMT1, DNTTIP2, DSC2, GATAD2B, H1-0, H2AC21, HBB, HMGN4, HP1BP3, KAT7, LIG3, MACROH2A1, MACROH2A2, MDC1, MED30, MRGBP, NOLC1, NSD2, PHIP, PNN, POGZ, PSIP1, RFC1, RIF1, SAP18, SCP2, SELENOH, SMARCA4, SMARCA5, SMARCB1, SMARCC2, SMARCE1, SMCHD1, SRSF9, SSRP1, SULT1A2, SUPT16H, TAF3, TNPO2, TONSL, TOP1, TOP2A, TOP2B, UBTF, UHRF1, USP39, VRK1, XRCC1

Column: mmc4.xlsx-S3F-Unnamed_2
Genes (71): ACIN1, AMPD2, BANF1, BAZ1B, BLOC1S2, BRD9, CAP2, CBX3, CBX5, CDC27, CHAF1A, CHAF1B, CNOT10, CROCC, DEK, DHX40, DKC1, DMAP1, DNAJC9, DNMT1, DNTTIP2, DSC2, GATAD2B, H1-0, H2AC21, HBB, HMGN4, HP1BP3, KAT7, LIG3, MACROH2A1, MACROH2A2, MDC1, MED30, MRGBP, NAT10, NOLC1, NSD2, NUMA1, PBRM1, PHIP, PNN, POGZ, PRP4K, PSIP1, RFC1, RIF1, SAP18, SCP2, SELENOH, SMARCA4, SMARCA5, SMARCB1, SMARCC2, SMARCE1, SMCHD1, SRSF9, SSRP1, SULT1A2, SUPT16H, TAF3, TNPO2, TONSL, TOP1, TOP2A, TOP2B, UBTF, UHRF1, USP39, VRK1, XRCC1

Column: mmc4.xlsx-S3G-Unnamed_0
Genes (58): ADNP, ARID1A, ATAD2, ATP5PB, ATP5PD, BAZ1A, BPTF, C1orf174, CAP2, CBX1, CCDC86, CDC26, CDC27, CHD1, CHTOP, CTBP2, CTDSPL2, DAXX, DSC2, FAHD1, GATAD2A, GATAD2B, GOT2, H2AC20, H3-3A, HMGN1, HMGN3, MAP3K5, MORF4L1, MYL6B, MYO9B, PABPN1, PDS5B, PGAM5, PIAS4, POGZ, POLR3A, POLR3C, PPP1CA, RBM25, RBM33, RFC2, SCML2, SMARCA1, SMARCA2, SMARCE1, SRSF1, SRSF9, THOC2, TMPO, TNNC1, TNPO2, TOP2B, TPX2, UAP1, UBTF, YEATS4, ZMYND8

Column: mmc4.xlsx-S3G-Unnamed_2
Genes (65): ADNP, ANAPC7, ARID1A, ATAD2, ATP5PB, ATP5PD, BAZ1A, BPTF, C1orf174, CAP2, CBX1, CCDC86, CDC26, CDC27, CHD1, CHTOP, CTBP2, CTDSPL2, DAXX, DPF2, DSC2, FAHD1, GATAD2A, GATAD2B, GOT2, GPI, H2AC18, H2AC20, H3-3A, H4C1, HMGN1, HMGN3, LMNA, MAP3K5, MORF4L1, MYL6B, MYO9B, PABPN1, PDS5B, PGAM5, PIAS4, POGZ, POLR3A, POLR3C, PPP1CA, RBM25, RBM33, RFC2, SCML2, SMARCA1, SMARCA2, SMARCE1, SRSF1, SRSF9, TERF2, THOC2, TMPO, TNNC1, TNPO3, TOP2B, TPX2, UAP1, UBTF, YEATS4, ZMYND8

Column: mmc4.xlsx-S3H-Unnamed_0
Genes (80): ABCF1, BACC1, BAZ1B, BOP1, BRIX1, CAPN1, CBX1, CBX3, CDC27, CHD1, CHTOP, CPNE3, CROCC, DEK, DHX40, DMAP1, DNAJC9, DNMT1, DNTTIP2, DSC2, EMG1, GNL3, GTPBP4, H1-0, H2AC21, HEATR1, HMGN3, HP1BP3, INTS3, INTS7, KAT7, KIF2A, KIF2C, LIG3, MACROH2A1, MACROH2A2, MDC1, MED25, MRGBP, NOLC1, NOP58, NUDT21, PABPN1, PHIP, POLB, PRPF40A, PSIP1, PWP2, RFC1, RFC4, RPF2, RPL36, RRP12, RRP1B, RRS1, RSF1, SAP18, SMARCA5, SMARCB1, SMARCC2, SRSF1, SRSF9, SSRP1, SUPT16H, SUZ12, TAF10, TAF6, TBL3, TFAM, TOP2A, TOP2B, TRIP12, TRRAP, UBTF, UHRF1, UTP14A, VPS33A, WDR36, XRCC1, ZMYND8

Column: mmc4.xlsx-S3H-Unnamed_2
Genes (89): ABCF1, ACIN1, BACC1, BAZ1B, BOP1, BRIX1, CAPN1, CBX1, CBX3, CBX5, CDC27, CHAF1A, CHAF1B, CHD1, CHTOP, CPNE3, CROCC, DEK, DHX40, DKC1, DMAP1, DNAJC9, DNMT1, DNTTIP2, DSC2, EMG1, GNL3, GTPBP4, H1-0, H2AC21, H4C1, HEATR1, HMGN3, HP1BP3, INTS3, INTS7, KAT7, KIF2A, KIF2C, LIG3, MACROH2A1, MACROH2A2, MDC1, MED25, MRGBP, NOLC1, NOP58, NUDT21, NUMA1, PABPN1, PBRM1, PHIP, PNKP, POLB, PRPF40A, PSIP1, PWP2, RFC1, RFC4, RPF2, RPL36, RRP12, RRP1B, RRS1, RSF1, SAP18, SMARCA5, SMARCB1, SMARCC2, SRSF1, SRSF9, SSRP1, SUPT16H, SUZ12, TAF10, TAF6, TBL3, TFAM, TOP2A, TOP2B, TRIP12, TRRAP, UBTF, UHRF1, UTP14A, VPS33A, WDR36, XRCC1, ZMYND8

Column: mmc4.xlsx-S3I-Unnamed_0
Genes (25): ACTL6A, BANF1, CHTOP, CROCC, DACH1, DDX23, DNAJC9, DYNC1LI1, GTF3C1, H1-0, HP1BP3, KRT17, METTL14, NSD3, PNN, PSIP1, RBM33, RIPK1, SH3GLB2, SLC25A6, SMARCB1, SMARCC2, SRSF9, TAF7, TCERG1

Column: mmc4.xlsx-S3I-Unnamed_2
Genes (29): ACTL6A, BANF1, CHD8, CHTOP, CROCC, DACH1, DCTN4, DDX23, DNAJC9, DYNC1LI1, GTF3C1, H1-0, HP1BP3, KRT17, METTL14, NSD3, NUMA1, PNN, PSIP1, RBM33, RIPK1, SH3GLB2, SLC25A6, SMARCB1, SMARCC2, SRSF9, TAF7, TCERG1, TP53

Column: mmc4.xlsx-S3J-Unnamed_1
Genes (28): BAZ1B, BRIX1, CBX3, CHD1, DHX40, DKC1, DNMT1, GTPBP4, H1-0, H4C1, HP1BP3, MACROH2A1, NOLC1, NUDT21, NUMA1, PRPF40A, PSIP1, PWP2, RFC1, SMARCA5, SRSF1, SRSF9, SUPT16H, TBL3, TOP2A, TOP2B, TRRAP, UHRF1

Column: mmc4.xlsx-S3P-Unnamed_1
Genes (12): ACTL6A, BRD2, BRD9, CHD4, CHD8, NSD2, PWWP2B, RPL7L1, RPS26, SMARCA4, SMARCC1, SMARCD1

Column: mmc4.xlsx-S3Q-Unnamed_0; mmc4.xlsx-S3R-Unnamed_1
Genes (10): ACTL6A, BRD2, CHD4, CHD8, NSD2, PWWP2B, RPL7L1, SMARCA4, SMARCC1, SMARCD1

Column: mmc4.xlsx-S3S-Unnamed_1
Genes (51): ACTN1, ARHGAP45, ARPC1A, ASNS, BAIAP2, BAIAP2L1, CDK9, CSNK2A2, DDX18, FTSJ3, INA, INTS9, KBTBD8, KPNA3, MED1, MED11, MED14, MED15, MED16, MED17, MED19, MED20, MED23, MED24, MED26, MED27, MED30, MED31, MED4, NELFA, NELFB, NELFCD, NIPBL, NOP56, NSD3, NUCB1, PNN, POLR2A, PSMG1, RBM25, SNX18, SNX9, TBR1, TCERG1, TOP1, TP53, TXNL4B, VPS16, VRK1, VTN, ZNF592

Column: mmc4.xlsx-S3T-Unnamed_0; mmc4.xlsx-S3U-Unnamed_1
Genes (27): ACTN1, ARHGAP45, BAIAP2, CSNK2A2, FTSJ3, MED1, MED14, MED15, MED16, MED23, MED26, MED27, NELFB, NIPBL, NOP56, NSD3, NUCB1, PNN, POLR2A, PSMG1, RBM25, TCERG1, TOP1, TP53, TXNL4B, VPS16, ZNF592

Column: mmc4.xlsx-S3X-Unnamed_1
Genes (51): ACTN1, ARHGAP45, ARPC1A, ARRB2, ASNS, BAIAP2L1, BRD2, BRD9, CDK9, CHD4, CHD8, DDX18, DMAP1, FBXL18, FTSJ3, INTS9, JMJD6, MED1, MED10, MED14, MED15, MED16, MED17, MED23, MED24, MED27, MED31, NELFA, NELFB, NELFCD, NIPBL, NOC2L, NSD2, NSD3, PNKP, PNN, PSMG1, RBM25, RPL7L1, RPS26, SMARCA4, SNX18, SUZ12, TBR1, TCERG1, TOP1, TXNL4B, VPS16, VRK1, VTN, ZNF592

Column: mmc4.xlsx-S3Y-Unnamed_1; mmc4.xlsx-S3Z-Unnamed_0
Genes (13): ARPC1A, BRD9, CHD8, FTSJ3, NELFB, NIPBL, NSD2, PNKP, RPL7L1, RPS26, TCERG1, TOP1, VTN

Column: mmc4.xlsx-S3AA-Unnamed_2
Genes (42): ACTL6A, ACTN1, ARHGAP45, ARPC1A, BAIAP2, BRD2, BRD9, CHD4, CHD8, CSNK2A2, FTSJ3, MED1, MED14, MED15, MED16, MED23, MED26, MED27, NELFB, NIPBL, NOP56, NSD2, NSD3, NUCB1, PNKP, PNN, POLR2A, PSMG1, PWWP2B, RBM25, RPL7L1, RPS26, SMARCA4, SMARCC1, SMARCD1, TCERG1, TOP1, TP53, TXNL4B, VPS16, VTN, ZNF592

Column: mmc4.xlsx-S3AB-Unnamed_3
Genes (64): ACTL6A, ACTN1, ARHGAP45, ARPC1A, ARRB2, ASNS, BAIAP2, BAIAP2L1, BRD2, BRD9, CDK9, CHD4, CHD8, CSNK2A2, DDX18, FTSJ3, INTS9, JMJD6, KPNA3, MED1, MED10, MED11, MED14, MED15, MED16, MED17, MED19, MED20, MED23, MED24, MED26, MED27, MED30, MED31, MED4, NELFA, NELFB, NELFCD, NIPBL, NOP56, NSD2, NSD3, NUCB1, PNN, POLR2A, PSMG1, PWWP2B, RBM25, RPL7L1, RPS26, SMARCA4, SMARCC1, SMARCD1, SNX18, SNX9, TBR1, TCERG1, TOP1, TP53, TXNL4B, VPS16, VRK1, VTN, ZNF592

Column: mmc5.xlsx-S4A-Unnamed_1
Caption: See also Figure S2 and Tables S1, S3, **S4**  Table S4. Isothermal Titration Calorimetry (ITC) and Analytical Ultracentrifugation (AUC) Results, Related to Figures 3 and 4 and Figures S3 and S4
Genes (11): ATRX, DMTF1, E2F1, FOXD3, FOXN3, FOXO3, GATA1, PTEN, SIRT7, SRPK1, TOP2A

Column: mmc3.xlsx-S2A-Unnamed_2
Caption: See also Figure S1 and Tables S1 and **S2**  Table S2. Proteomics Datasets, Related to Figures 1, 2, 5, and 6
Genes (725): AAR2, AATF, ABCF1, ABCF2, ACIN1, ACTL6A, ACTN1, ACTR5, ADNP, AGAP3, AGPS, AGTPBP1, AHSA1, ALB, ALDH16A1, ALDH18A1, ALDH1L1, AMD1, AMPD2, ANAPC1, ANAPC16, ANAPC4, ANAPC5, ANAPC7, ANXA6, AOC3, AP1G1, AP2A1, AP2A2, AP2B1, AP2M1, APRT, ARHGAP10, ARHGAP45, ARID1A, ARPC1A, ARPC1B, ARPC5, ARPC5L, ARRB1, ARRB2, ASF1B, ASIC3, ASNS, ATAD2, ATG16L1, ATP5MGL, ATP5PB, ATP5PD, ATP5PF, ATP6V1C1, ATPAF1, BACC1, BAG6, BAIAP2, BAIAP2L1, BANF1, BAX, BAZ1A, BAZ1B, BCAS2, BCL7C, BCR, BCS1L, BICRA, BLOC1S2, BMS1, BOP1, BPTF, BRD2, BRD3, BRD4, BRD9, BRIX1, BTAF1, BTF3L4, C1orf122, C1orf174, C5orf24, C8orf33, CADPS2, CALD1, CAP2, CAPN1, CAPN2, CAPNS1, CAVIN1, CBS, CBX1, CBX3, CBX5, CC2D1A, CCDC117, CCDC134, CCDC138, CCDC86, CCNB1, CCNC, CCNH, CCNT1, CCNT2, CDC20, CDC26, CDC27, CDC5L, CDK12, CDK13, CDK2AP1, CDK7, CDK9, CDV3, CENPB, CEP170, CFAP298, CHAF1A, CHAF1B, CHD1, CHD4, CHD8, CHERP, CHID1, CHLSN, CHMP1B, CHMP2B, CHTOP, CIBAR1, CKAP4, CMTR1, CNDP2, CNOT10, COA7, COLGALT1, CORO1C, CPNE3, CPSF7, CROCC, CSNK2A2, CSNK2B, CSTF1, CSTF2T, CTBP1, CTBP2, CTDSPL2, CTNNA2, CTPS2, CTSZ, CUL3, CWC25, CWF19L1, DACH1, DAXX, DBN1, DCLK1, DCTN3, DCTN4, DCUN1D5, DDX18, DDX23, DDX47, DDX54, DDX56, DEK, DHX30, DHX36, DHX38, DHX40, DHX57, DIMT1, DIS3, DKC1, DMAP1, DNAJC9, DNMT1, DNTTIP2, DOCK7, DPF2, DSC2, DSP, DYNC1LI1, EBNA1BP2, ECI2, EEFSEC, EIF3CL, EIF4E, EIF4E2, EIF5B, ELOA, EMG1, ENTR1, EPB41L3, EPHX1, EPM2A, EPS15, ERCC2, ERCC3, ERF, ETNK1, EXOSC2, EXOSC5, EYA3, F13A1, FAHD1, FAM107B, FAM32A, FASTKD4, FBXL18, FBXO21, FGF2, FIP1L1, FKBP10, FLII, FTSJ3, GADD45GIP1, GATAD2A, GATAD2B, GID8, GIGYF2, GLYR1, GNL3, GNL3L, GOLPH3, GOLPH3L, GOT1, GOT2, GPI, GRK6, GRWD1, GSTM3, GTF2E1, GTF2E2, GTF2F1, GTF2F2, GTF2H1, GTF2H2C, GTF2H2C_2, GTF2H3, GTF2H4, GTF2H5, GTF3C1, GTF3C2, GTF3C3, GTF3C4, GTPBP4, GTPBP6, H1-0, H1-3, H1-4, H1-5, H2AC19, H2AC20, H2AC21, H2AZ1, H3-3B, H4C11, H4C12, H4C13, H4C14, H4C15, H4C16, H4C2, H4C3, H4C4, H4C5, H4C6, H4C8, H4C9, HAGH, HBB, HBS1L, HDGFL3, HDHD5, HEATR1, HELLS, HLTF, HMCES, HMG20A, HMGN1, HMGN3, HMGN4, HMGN5, HMGXB4, HNRNPH3, HNRNPM, HP1BP3, HPRT1, HPX, HSPA6, INA, INO80, INO80B, INTS13, INTS3, INTS7, INTS9, IPO11, IRF2BP2, ISOC1, ISYNA1, JMJD6, KAT7, KBTBD8, KCNH2, KIF22, KIF23, KIF2A, KIF2C, KPNA3, KPNA4, KRT17, KRT18, KRT19, KRT7, KRT8, LCK, LENG1, LIG3, LIN7C, LLGL1, LMNA, LRP1, LRWD1, LSM14B, LSM6, LTA4H, LTBP1, LTN1, LUZP1, LYAR, MACROD1, MACROH2A1, MACROH2A2, MAEA, MANF, MAP3K5, MAP4, MAP7, MAST3, MAU2, MBD1, MDC1, MDN1, MECP2, MED1, MED10, MED11, MED14, MED15, MED16, MED17, MED19, MED20, MED21, MED22, MED23, MED24, MED25, MED26, MED27, MED29, MED30, MED31, MED4, MED8, MED9, METTL14, METTL15, METTL3, MIA3, MICU2, MIIP, MIS18A, MKI67, MME, MNAT1, MORF4L1, MPG, MPRIP, MRE11, MRGBP, MRPL14, MRPL22, MRPL28, MRPL34, MRPL49, MRPL54, MRPL58, MRPS12, MRPS17, MRPS24, MRPS9, MRRF, MRTO4, MSH3, MSH6, MTA3, MTHFD2, MTMR14, MTREX, MYBBP1A, MYEF2, MYL6B, MYO5A, MYO9B, NAA25, NAA38, NAGK, NAT10, NCBP1, NEDD8-MDP1, NEFL, NELFA, NELFB, NELFCD, NELFE, NFATC2IP, NFRKB, NFYB, NFYC, NHP2, NIFK, NIP7, NIPBL, NLE1, NOC2L, NOC4L, NOL6, NOLC1, NOP14, NOP2, NOP56, NOP58, NOSIP, NOVA2, NRBP1, NSD2, NSD3, NTHL1, NUB1, NUCB1, NUDT21, NUMA1, NUP133, NUP160, NUP43, NVL, OBI1, OGA, OIP5, ORC4, OTUD4, PABPN1, PACSIN2, PACSIN3, PAXX, PBRM1, PCM1, PCNX4, PDCD11, PDE5A, PDS5B, PEA15, PEF1, PES1, PFAS, PFKFB3, PGAM5, PHB1, PHB2, PHIP, PHKG2, PIAS4, PIP4K2B, PIP4K2C, PLCH1, PLEC, PNKP, PNN, PNO1, PNPT1, POGZ, POLB, POLDIP3, POLE, POLR1G, POLR2A, POLR2B, POLR2D, POLR2H, POLR2L, POLR3A, POLR3B, POLR3C, POP1, PPIG, PPIH, PPIL3, PPP1CA, PPP1R10, PPP1R12A, PPP1R12C, PPP4R1, PRAG1, PRKAR2A, PRP4K, PRPF3, PRPF38B, PRPF40A, PRPS1, PRPS1L1, PSIP1, PSMG1, PSPC1, PTBP2, PTPN1, PUM3, PWP2, PWWP2B, PYGB, QDPR, RAB11FIP5, RAB2B, RABGEF1, RAD50, RAI14, RANBP10, RANBP9, RBIS, RBM22, RBM25, RBM28, RBM33, RBM34, RBMX2, RCC1, RCOR1, RFC1, RFC2, RFC4, RFC5, RIF1, RIPK1, RNASEH2B, RNF2, RPF2, RPL10, RPL10A, RPL13A, RPL15, RPL18, RPL21, RPL22, RPL23A, RPL3, RPL30, RPL32, RPL34, RPL35A, RPL36, RPL4, RPL7, RPL7A, RPL7L1, RPL8, RPP25L, RPRD1B, RPS23, RPS26, RRP12, RRP15, RRP1B, RRS1, RSF1, RTF2, SAP18, SARNP, SART1, SATB2, SBF1, SCML1, SCML2, SCP2, SCYL2, SEC61A2, SELENOH, SF3B2, SF3B6, SFXN1, SH3GLB2, SLAIN2, SLC25A5, SLC25A6, SLTM, SLU7, SMARCA1, SMARCA2, SMARCA4, SMARCA5, SMARCB1, SMARCC1, SMARCC2, SMARCD1, SMARCD2, SMARCE1, SMCHD1, SNCA, SNRPD2, SNRPE, SNRPG, SNTB2, SNX1, SNX18, SNX6, SNX9, SORBS3, SP1, SPTBN1, SREK1, SRM, SRPK1, SRRM1, SRSF1, SRSF5, SRSF9, SSBP1, SSRP1, SULT1A2, SUPT16H, SUZ12, SYNE2, TAF1, TAF10, TAF1L, TAF2, TAF3, TAF5, TAF6, TAF7, TAF8, TAF9B, TARS2, TBC1D1, TBL3, TBR1, TCAF1, TCERG1, TCOF1, TERF2, TERF2IP, TFAM, TFCP2, THOC2, THOC3, THOC6, THOP1, TJP1, TMCO1, TMEM214, TMPO, TNFAIP8, TNNC1, TNPO2, TNPO3, TONSL, TOP1, TOP2A, TOP2B, TOR1A, TP53, TPD52, TPX2, TRA2A, TRA2B, TRIOBP, TRIP12, TRIR, TRMT6, TRRAP, TSEN34, TSLIG3B, TTC17, TTC7B, TXNDC9, TXNL4B, UACA, UAP1, UBE2D3, UBE2E3, UBQLN4, UBTF, UFC1, UGDH, UHRF1, UPF1, URI1, USP22, USP39, USP9Y, UTP14A, UTP15, UTP6, VAMP2, VIM, VPS16, VPS25, VPS33A, VPS52, VRK1, VTN, WDR12, WDR3, WDR36, WDR43, XPNPEP3, XRCC1, YARS2, YEATS4, ZC3H15, ZC3H18, ZMYM1, ZMYND8, ZNF148, ZNF592, ZNF598, ZNF711, ZW10
